Paper: PMC8050340
Source: Rummagene, which extracts columns of genes from supplementary tables. Genes are given as human symbols even where the study used another organism, and not in the table's order.

Column: fimmu-12-664457.nxml--Unnamed_8
Caption: active molecules and effector activity of the immune cells during AMI are summarized in **Table 1**  Summary characteristics of immune cells involved in development and resolution of inflammation in acute myocardial infarctionVEGF(17, 18, 29, 31, 32, 40)IL-4IL-10chymaseIDOTGF-βIL-13
Genes (6): IL4, VEGFA, IL10, IL13, IDO1, CMA1
